Source: Rummagene, which extracts columns of genes from supplementary tables. Genes are given as human symbols even where the study used another organism, and not in the table's order.

Genes (14): ASB9, CCNB1IP1, CISH, HERC5, KBTBD11, KLHL15, RNF125, SIAH2, SOCS2, ZBTB10, ZBTB16, ZFAND5, ZNF511, ZNRF3
Column: HEP4-5-830-s001.docx-0-Gene_symbol
Caption: (Fig. 2C), indicating that miRNAs in these modules were up‐regulated in AH (Supporting Fig. **S1**)  Supplementary Material  Click here for additional data file

Genes (52): ATRX, BACH1, BARD1, BCL6, BMI1, BRAP, CBL, CCNF, CISH, CUL3, CUL5, FBXO42, FBXO8, GTF2H2, HERC2, ITCH, KCNA7, KCTD5, KDM2A, KLHL25, KLHL4, KLHL7, KMT2D, LONRF1, LONRF2, MDM2, MDM4, MEX3D, MGRN1, NFX1, PEX2, PLAG1, RBBP6, RHOBTB3, RLF, RNF11, RNF2, RNF213, RNF215, RNF222, RNF4, TRAF6, TRIM10, TRIM23, UBE4B, VPS41, WSB2, XIAP, ZBTB20, ZBTB38, ZBTB43, ZBTB44
Column: HEP4-5-830-s001.docx-1-E3_ligase_genes
Caption: (Fig. 2C), indicating that miRNAs in these modules were up‐regulated in AH (Supporting Fig. **S1**)  Supplementary Material  Click here for additional data file

Genes (44): AREL1, ARIH2, ASB3, BTRC, FBXO28, FBXO33, GAN, HUWE1, IRF2BP2, KBTBD8, KCTD15, KLHL11, KLHL21, KLHL24, KLHL27, KLHL28, KLHL3, KMT2C, LONRF3, MAP3K1, MKRN2, NACC2, PPIL2, RFFL, RFWD3, RNF111, RNF115, RNF144A, RNF24, RNF6, SIAH2, TRAF4, TRIM28, TRIM59, TULP4, UBE3B, VPS18, ZBTB10, ZBTB16, ZBTB18, ZBTB24, ZBTB39, ZFP91, ZXDC
Column: HEP4-5-830-s001.docx-1-E3_ligase_genes_1
Caption: (Fig. 2C), indicating that miRNAs in these modules were up‐regulated in AH (Supporting Fig. **S1**)  Supplementary Material  Click here for additional data file

Genes (35): ANKFY1, ARIH1, ASB13, ASB16, BTBD7, FBXL13, FBXO31, FBXO34, FBXW7, HECW2, KBTBD2, KCTD3, KDM2B, MYLIP, NEURL1B, NFXL1, PCGF2, PCGF3, PELI1, RLIM, RNF103, RNF20, RNF41, RNF44, SCAF11, SMURF2, TNFAIP1, TRIM36, TRIM63, TRIM8, UHRF1, VHL, VPS8, ZBTB7C, ZNRF1
Column: HEP4-5-830-s001.docx-1-E3_ligase_genes_2
Caption: (Fig. 2C), indicating that miRNAs in these modules were up‐regulated in AH (Supporting Fig. **S1**)  Supplementary Material  Click here for additional data file

Genes (26): ASB8, COP1, FBXL18, FBXO11, FBXO3, HECTD2, HECTD3, KLHL15, LGALS3BP, NACC1, OTUD7B, RCBTB1, RMND5A, RNF128, RNF216, RNF34, RNFT1, SOCS5, SOCS6, SOCS7, STUB1, TOPORS, TRIM65, ZBTB4, ZNRF2, ZNRF3
Column: HEP4-5-830-s001.docx-1-E3_ligase_genes_3
Caption: (Fig. 2C), indicating that miRNAs in these modules were up‐regulated in AH (Supporting Fig. **S1**)  Supplementary Material  Click here for additional data file

Genes (25): ARK2C, BTBD3, DCST1, FBXL20, FBXO21, FBXO36, HERC4, IVNS1ABP, KBTBD6, KCMF1, KCTD16, KCTD4, PCGF6, RAB40C, RNF10, RNF149, RNF187, RNF38, RSPRY1, TNFAIP3, TRIM11, TRIM38, WWP1, ZBTB25, ZBTB37
Column: HEP4-5-830-s001.docx-1-E3_ligase_genes_4
Caption: (Fig. 2C), indicating that miRNAs in these modules were up‐regulated in AH (Supporting Fig. **S1**)  Supplementary Material  Click here for additional data file

Genes (21): AFF4, DTX3L, FBXL2, HIC2, KLHL23, MYCBP2, PELI2, PHRF1, RNF144B, RNF170, RNF19B, RNF26, SOCS4, TRIM2, TRIM35, TRIM71, UBE3A, UBR3, UBR7, ZBTB33, ZBTB46
Column: HEP4-5-830-s001.docx-1-E3_ligase_genes_5
Caption: (Fig. 2C), indicating that miRNAs in these modules were up‐regulated in AH (Supporting Fig. **S1**)  Supplementary Material  Click here for additional data file

Genes (21): BRCA1, FBXW2, HECTD1, KBTBD3, KCTD2, KCTD20, KLHL42, KLHL8, MIB1, NEDD4L, RNF146, RNF152, SOCS1, SOCS3, UBOX5, WSB1, ZBTB3, ZBTB7A, ZBTB8A, ZFAND4, ZFAND5
Column: HEP4-5-830-s001.docx-1-E3_ligase_genes_6
Caption: (Fig. 2C), indicating that miRNAs in these modules were up‐regulated in AH (Supporting Fig. **S1**)  Supplementary Material  Click here for additional data file

Genes (19): ASB6, CHFR, FBXO27, HERC3, KBTBD7, KCTD21, RAD18, RNF157, RNF185, SF3B3, SKP2, TRAF7, TRIM33, TRIM72, UBR5, UHRF2, ZBTB35, ZBTB5, ZFAND6
Column: HEP4-5-830-s001.docx-1-E3_ligase_genes_7
Caption: (Fig. 2C), indicating that miRNAs in these modules were up‐regulated in AH (Supporting Fig. **S1**)  Supplementary Material  Click here for additional data file

Genes (8): BIRC5, EIF2AK3, JAK2, MAP3K7, PIK3R2, PIK3R3, STAT4, STAT6
Column: HEP4-5-830-s001.docx-2-Substrate_gene
Caption: (Fig. 2C), indicating that miRNAs in these modules were up‐regulated in AH (Supporting Fig. **S1**)  Supplementary Material  Click here for additional data file

Genes (8): IKBKG, JAK3, NRAS, NTRK1, RAF1, SELE, SOCS3, SPTA1
Column: HEP4-5-830-s001.docx-2-Substrate_gene_1
Caption: (Fig. 2C), indicating that miRNAs in these modules were up‐regulated in AH (Supporting Fig. **S1**)  Supplementary Material  Click here for additional data file

Genes (8): CCL5, CTSB, KRAS, PIK3CB, RIPK1, TNFRSF1B, TYK2, VCAM1
Column: HEP4-5-830-s001.docx-2-Substrate_gene_2
Caption: (Fig. 2C), indicating that miRNAs in these modules were up‐regulated in AH (Supporting Fig. **S1**)  Supplementary Material  Click here for additional data file

Genes (7): ATF2, ATM, CAPN1, FOS, LMNA, LMNB1, PIK3CD
Column: HEP4-5-830-s001.docx-2-Substrate_gene_3
Caption: (Fig. 2C), indicating that miRNAs in these modules were up‐regulated in AH (Supporting Fig. **S1**)  Supplementary Material  Click here for additional data file

Genes (7): CAMK2D, FADD, MCL1, STAT3, TNFRSF10A, TRAF2, TUBA1A
Column: HEP4-5-830-s001.docx-2-Substrate_gene_4
Caption: (Fig. 2C), indicating that miRNAs in these modules were up‐regulated in AH (Supporting Fig. **S1**)  Supplementary Material  Click here for additional data file

Genes (7): DFFA, MAPK11, SPTAN1, STAT2, STAT5B, TRADD, TRPM7
Column: HEP4-5-830-s001.docx-2-Substrate_gene_5
Caption: (Fig. 2C), indicating that miRNAs in these modules were up‐regulated in AH (Supporting Fig. **S1**)  Supplementary Material  Click here for additional data file

Genes (7): DDIT3, JAK1, MAP3K8, PIK3R1, PPIA, TLR4, TP53
Column: HEP4-5-830-s001.docx-2-Substrate_gene_6
Caption: (Fig. 2C), indicating that miRNAs in these modules were up‐regulated in AH (Supporting Fig. **S1**)  Supplementary Material  Click here for additional data file

Genes (7): CSF2, ICAM1, MAPK1, PLA2G4A, SQSTM1, STAT1, TUBA1B
Column: HEP4-5-830-s001.docx-2-Substrate_gene_7
Caption: (Fig. 2C), indicating that miRNAs in these modules were up‐regulated in AH (Supporting Fig. **S1**)  Supplementary Material  Click here for additional data file

Genes (7): AKT2, BCL2L1, IFNGR2, IL3, ITPR1, STAT5A, XIAP
Column: HEP4-5-830-s001.docx-2-Substrate_gene_8
Caption: (Fig. 2C), indicating that miRNAs in these modules were up‐regulated in AH (Supporting Fig. **S1**)  Supplementary Material  Click here for additional data file

Genes (19): ABTB2, BRCA1, EP300, FBXL8, FBXO16, FBXO33, FBXO39, FBXW9, HECTD1, IRF2BP1, MGRN1, NEURL1B, PCGF1, PCGF6, PHRF1, RNF157, RNF26, TOPORS, UNKL
Column: HEP4-5-830-s001.docx-3-E3_ligases
Caption: (Fig. 2C), indicating that miRNAs in these modules were up‐regulated in AH (Supporting Fig. **S1**)  Supplementary Material  Click here for additional data file

Genes (18): DTX1, DTX2, FBH1, FBXL12, FBXL20, FBXL3, FBXL5, FBXO11, FBXO15, FBXO17, FEM1C, HSPA8, MDM4, NEDD4L, SPOPL, TRAF3, TRIM27, XIAP
Column: HEP4-5-830-s001.docx-3-E3_ligases_1
Caption: (Fig. 2C), indicating that miRNAs in these modules were up‐regulated in AH (Supporting Fig. **S1**)  Supplementary Material  Click here for additional data file

Genes (18): ASB13, CISH, FANCL, FBXL6, FBXO41, FBXO6, FBXW5, KCMF1, PEX2, RASD2, RNF113B, RNF169, RNF43, SH3RF1, SMURF2, TEP1, TTC3, UBE3C
Column: HEP4-5-830-s001.docx-3-E3_ligases_2
Caption: (Fig. 2C), indicating that miRNAs in these modules were up‐regulated in AH (Supporting Fig. **S1**)  Supplementary Material  Click here for additional data file

Genes (18): APAF1, ASB2, BIRC3, BIRC7, CBL, CBLB, CREBBP, FBXW7, HERC2, MIB1, NEDD4, RING1, SKP2, SOCS7, TRAF4, TRAF5, TRAF6, TRIM37
Column: HEP4-5-830-s001.docx-3-E3_ligases_3
Caption: (Fig. 2C), indicating that miRNAs in these modules were up‐regulated in AH (Supporting Fig. **S1**)  Supplementary Material  Click here for additional data file

Genes (18): BARD1, CBLC, FBXL18, FBXO31, GNB1, ITCH, MDM2, MNAT1, MYLIP, PCGF2, PML, PPIL2, RANBP2, RNF123, RNF216, SYVN1, TRAF7, ZEB2
Column: HEP4-5-830-s001.docx-3-E3_ligases_4
Caption: (Fig. 2C), indicating that miRNAs in these modules were up‐regulated in AH (Supporting Fig. **S1**)  Supplementary Material  Click here for additional data file

Genes (18): BMI1, BTRC, COP1, FBXO44, FBXW11, FZR1, IBTK, LNX1, LRSAM1, MIB2, PDZRN3, PELI2, PHIP, RAG1, RNF2, RNF40, SMURF1, TRIM21
Column: HEP4-5-830-s001.docx-3-E3_ligases_5
Caption: (Fig. 2C), indicating that miRNAs in these modules were up‐regulated in AH (Supporting Fig. **S1**)  Supplementary Material  Click here for additional data file

Genes (18): ASB3, BIRC2, CBX4, CRYAB, ECT2L, FBXL14, FBXL17, FBXL22, FBXO42, FBXO45, FBXO48, LNX2, PAFAH1B1, PELI1, PELI3, STUB1, TRAF2, TRIM2
Column: HEP4-5-830-s001.docx-3-E3_ligases_6
Caption: (Fig. 2C), indicating that miRNAs in these modules were up‐regulated in AH (Supporting Fig. **S1**)  Supplementary Material  Click here for additional data file

Genes (17): ERCC8, FBXW12, FBXW4, KLHL1, MEX3C, MEX3D, MID1, MID2, MUL1, NEURL1, RFFL, RNF151, RNF180, RNF34, RNFT1, TRIM33, TRIM9
Column: HEP4-5-830-s001.docx-3-E3_ligases_7
Caption: (Fig. 2C), indicating that miRNAs in these modules were up‐regulated in AH (Supporting Fig. **S1**)  Supplementary Material  Click here for additional data file

Paper: PMC8122386
